Paper: PMC12773759 (part 1 of 3)
Gene lists read by software from the paper's tables and supplementary files (Rummagene). Names were converted to human gene symbols, whatever the organism studied; row order is not kept.

Column: pnas.2524899122.sd02.xlsx-Electroporation_ABP-Metadata_3
Genes (1387): UQCRH, C1QBP, ABCF1, DDB1, DNTTIP2, USP9X, CCDC50, MICALL1, ADD3, AP3B1, UBR5, ANPEP, SERBP1, GTPBP6, MUCL1, PSMA2, RPS16, SBSN, KLHDC4, UCHL5, CDC6, SLC25A3, FAM50A, DDX1, NEK9, HNRNPH1, HBA2, CPNE3, PKP1, PSMD7, KRT2, HEATR3, PGAM5, EIF5A, APEX1, RPS24, POLR1A, USP3, MTA2, SLC25A1, BEAN1, TUBA1B, PCCA, SNRPD2, HOXB9, NCCRP1, GUF1, NMT1, SLU7, PSMC1, SRPK1, EIF5, SRSF2, ACIN1, GATA6, CPSF7, PSMD10, NFYA, TXLNG, GTF2H5, TGM1, BRD4, EIF4G1, DSC1, RPS27L, KNOP1, ECT2, RPS19, SRRM2, RPL10, SUPV3L1, RPL27, NARS1, MDH2, PIP5K1A, GTF2E1, AGK, SMARCB1, ATAD3B, PPP1CB, BPIFA1, RFC3, EIF4A1, KRT74, KRT23, GTF2E2, RPL32, SEPTIN8, SYF2, BOLA2B, MTG1, CBX5, PSMD1, HMMR, PSMC2, TIMM13, CDK12, IRS4, ARG1, TPT1, DDX54, GTPBP4, MTREX, NOP58, RDX, CCNT2, PARP2, ERCC6, ARIH1, RPS6, MARCKSL1, TDG, ARIH2, DDOST, ZNF706, DDRGK1, DPY30, POLR2E, YME1L1, RPL22, SNRNP40, ZC3H13, LENG1, IQCB1, FSAF1, CAMSAP1, MANF, WDR5, RNF14, RFC1, CHD8, HMGA1, PARP1, UIMC1, MYO9B, EIF2S2, NOC4L, SEPTIN7, VRK1, SNIP1, RPS14, RTRAF, EIF2S1, IK, NAA10, RNF138, IDE, DUT, CPA4, DDX6, HSPA8, TMCC3, IQGAP2, YY2, MRPL54, CWC25, PDK2, GRK6, CAPN1, ISOC2, ATP1A1, WDR48, EEF1D, SLC25A4, PYM1, MRPS33, BRD2, HIRIP3, SLX9, RBIS, DIP2A, MORF4L1, CTTN, MARK2, ADD1, NAA40, PDAP1, PIP4K2A, DDX50, USP14, CEP170, SRSF10, RBX1, RAB11FIP1, FBXO5, TOP1, PDK3, TOMM34, AMMECR1L, RPS13, FAM32A, NELFE, PSMA4, ENO1, GPS1, EIF6, TIMM44, PARD3, EEF1G, UTP14A, RAN, ZC3H11A, TXN, SMARCC2, RBM6, CST6, HDAC2, GRB10, PTCD3, MTRFR, TALDO1, RPP38, ZNF207, TMPO, H4C16, HELLS, CFAP20, CAMSAP2, CKB, MRPL46, MRTO4, PTRH2, NUMBL, PRMT5, SRSF11, TARS1, OSBPL8, RSBN1L, MICU1, PHGDH, TBC1D10A, SMARCA5, GNL3L, RSRC2, KRT9, TIMELESS, USP11, SHPRH, ALAD, MLLT3, RPL6, FNBP1L, TOMM7, XRCC5, SRP72, S100A9, PC, TSR3, FABP5, TRIQK, RSRC1, RPS3A, H1-4, RPL30, NUFIP2, USO1, ITCH, RCC1, USP16, RP9, DMAP1, SLC25A12, DRAP1, AIDA, SMU1, SBNO1, EIF2A, POLR1G, KRT77, H1-5, SRRT, MTPAP, CDK11B, RPS7, MED1, MESD, RPS15A, RPS12, LUZP1, LTN1, ARGLU1, SRSF6, SERF2, PUS7L, CLPB, FLG2, EIF3I, RRP12, MRRF, CDSN, NKAP, RBM17, TIPE1, PSMD3, PRKDC, KIF4A, SLC25A11, CALML5, GADD45GIP1, RBFA, PSMD14, PCCB, BAIAP2, MRPL14, TIMM8B, SERPINA12, EPRS1, PNN, NIPSNAP2, TCEANC2, KIAA1586, AURKA, NF2, HDGFL3, KRT16, HSPA5, ALKBH2, PSMD6, COXFA4, EPB41L2, MTIF3, PSMD11, CCT8, MAZ, SSRP1, ASCC3, ZNF598, RBM27, CENPH, VDAC2, KRT18, SREK1, SENP2, U2AF1, SNRPE, GEN1, TPM1, CDC73, TAOK3, CWC22, ECM1, AFF4, MAGED2, SUPT16H, ARHGAP19, TACO1, TMEM214, APTX, NOP2, RPL23A, PSMA3, S100A13, PIP4K2B, ASPRV1, MCM3, PTBP1, CEP55, HMGB1, PRDX2, PDS5B, SFPQ, FKBP3, RPL36, TGM3, PARK7, MTRES1, RAB11FIP2, POLD1, KARS1, TP53, NOP56, EIF2S3, MAP4, SPART, UBE2L3, RPAP2, TKT, NKAPD1, PAF1, PTRH1, THRAP3, MSN, TAOK2, PPP2R2A, DR1, SEPTIN9, CYCS, PSMD13, NPM1, CCDC134, AMZ2, LRWD1, KRT6B, RPS26, SAP30, SMAD3, ARCN1, ZFYVE9, PSIP1, UQCR10, CTNND1, RPL18A, SLC25A6, GGNBP2, CDK11A, ADAMTS1, KRT10, SRPRB, MTDH, SLC25A17, RNASE7, RSBN1, USP22, DNAJA3, DHX16, SFSWAP, SEPTIN2, EN2, RPS10, ERH, CAD, NSUN2, HNRNPU, NSUN5, RPN1, PREB, EIF1, GART, GGCT, WBP4, TAOK1, MAGI3, RABL6, SSR4, SERPINB6, DHX37, HACD3, GTF2F1, TMEM97, SRPRA, SETD3, TRMT10A, CGGBP1, SIN3A, HSP90AA1, HSPD1, YAF2, JAK1, ADD2, RPL27A, RPS4X, CMTR1, KRT1, RPL11, CLDN17, RTF1, RACGAP1, MTURN, CUL1, GSPT2, HCK, POLR1C, YWHAQ, UPF3B, EML4, GAPDH, CDC5L, CTNNBL1, WDR12, SND1, HMGA2, PRDX3, EEF1A1, WDR83, PIN4, MLLT1, TFCP2, H1-10, TBC1D10B, MAP7D3, COPS5, ARHGAP5, UBP1, RPL35A, HSP90AB1, MRPL48, GPATCH4, DSG1, SLC25A5, RRM1, PPFIA1, POLR1D, RPL13, RPS28, PCMT1, EEF1B2, EIF3B, GPATCH8, SDAD1, COIL, SGO1, PKM, RPAP3, MRPS7, OR51B6, METAP2, SMG6, KPNA3, HPRT1, EWSR1, RPS18, RNPS1, SNRPD1, TUFM, KIFC1, MICU2, ELL, VAPA, CTR9, MAPRE2, RPUSD3, KRT5, GSR, GPX4, P4HB, WHR1, NAA50, RWDD4, S100A7, TMCO1, TUBA1C, RRP1, TGS1, RPL18, BYSL, KRT78, SCAF8, HDLBP, HERC3, RNF31, FANCI, METTL25, POLR2L, SMARCA4, RBBP4, DNAJB11, POLR1E, C11orf98, ZNF146, SRSF3, EIF2B4, NOLC1, ATP5MF, BMS1, CCDC43, MSH6, LUC7L, PTP4A3, CNN3, PLCB1, PUS1, MRM2, TXLNA, ZSCAN26, DNMT1, KRT6A, PLK1, UHRF1, MEPCE, AP2B1, ATXN2L, PPIL3, STEEP1, MAGT1, CKAP4, GRK5, TCEAL4, WBP11, TRPT1, SBDS, KRT79, SARNP, ZC3H15, TFB2M, TAF7, RPS27, PRPF4, DPF2, KPNB1, TFIP11, SCAF4, DCD, FLG, RAD54L2, EXO1, ELF2, TRIM25, PCNP, PPIL1, DEK, NAT10, MAPRE1, PSMC5, SLIT2, MRPL55, DARS2, SCNM1, FAU, CHERP, BUB3, DCUN1D5, LBR, SDF2L1, KRR1, MEAF6, GPATCH2, ARL1, TNIK, CMSS1, TCEA1, RPL38, POLK, PSMD2, DLG3, PSMD4, CENPU, SRPK2, PRDX4, RACK1, PSMA7, PNO1, GTPBP10, SF3B4, NR3C1, MATR3, RRBP1, GIGYF2, SNRPF, BCLAF1, RBM8A, CYC1, MTG2, NACA, NKTR, SNRPD3, MRPS23, METTL13, PFN2, LRRC9, EZR, DDX5, LLGL1, HMGB3, UFL1, KRT80, TBL2, PRP4K, LSM12, UBE3C, RPN2, MBD3, UBA1, SEC62, AIMP1, LORICRIN, IFRD1, PHF3, EXOC1, NFX1, RPL31, RPS11, CHCHD1, RPL26, UTP18, CLASP1, CDC27, PDIA3, TMEM33, POLD3, RIOX2, LIMS1, KIF2A, BZW2, PTDSS1, PES1, SLC16A1, FAM133B, DYNC2I2, RFC2, POP4, DDX52, PSMA5, RNF216, RPS9, JUP, PPIB, SAP30BP, KRAS, CBS, DPM1, ORC6, LOC128462377, SNRPB2, ME1, SRP9, AHSG, PHF6, LYZ, RPL23, PRDX6, U2AF2, EIF4G2, JMJD6, RPP30, GEMIN5, MIF, MRPL12, DNAJC7, DNAJC2, EIF3E, DNAJC1, DNAJC9, PLCL1, SYT1, TFAM, GTPBP2, RALBP1, IARS1, HYPK, ALYREF, HSPA14, TOP2A, THOC2, PPIL2, GPRASP2, PPIH, KTN1, UBE2O, AFG3L2, RPL7, QARS1, DDX42, KIF21A, RFC4, RIOK2, GTPBP8, TRAM1, GPATCH1, LUC7L3, MRPS27, SRFBP1, NUCKS1, HOXB6, DTWD2, RALA, PRKRIP1, USP1, POF1B, DHX29, ILK, ZRANB1, RBM48, RPS29, FBXO22, GPKOW, BUD23, CCDC106, TIMM8A, CCDC124, UBE2S, WDR3, PPIG, NIPSNAP1, ANKRD17, CDC7, PSMB1, AFDN, ELOC, TTK, NEDD8, DIMT1, VCL, TMEM237, BLMH, RAD18, ZKSCAN1, UCHL3, OTUD3, NEDD4, ACACB, PSME3, RPS2, PPP1CC, ZBTB14, HNRNPM, ERCC3, FAM204A, CDK5RAP3, RPL14, KIF3A, GTF2B, CLP1, CACYBP, GKAP1, MRPL42, CCNT1, CDK7, MELK, SHARPIN, DNAJA1, USP19, BTAF1, PKN2, ACTL6A, FRA10AC1, ERICH1, ATP5F1C, CCDC12, PIP, KPNA2, PCBP1, GTF3C5, FRG1, PPIA, PRPF3, KIF22, PSMC6, TOPBP1, ORC3, RBM39, SDE2, MRFAP1, CBX3, RPLP2, RNF40, DNAJC10, METTL15, DHX38, SHOC2, SPTY2D1, ASAH1, SNU13, NRDE2, TBC1D15, HDAC1, HLTF, KPRP, ASPH, MAP3K20, EIF3D, NFXL1, HADHB, DDX49, USP4, SARS1, NAF1, NTHL1, BAZ1A, SF3B2, DSC3, DNAJC17, UBE3A, TPX2, UGT8, RARS1, TOMM20, EIF5B, TRIR, ADNP, RPL10A, MRGBP, HECW2, MAP1B, FIP1L1, ELOF1, DHX34, RPS20, KIF2C, DHX8, ACACA, SNRNP27, LRPAP1, LTF, PIH1D1, EPB41, NUP155, PQBP1, SURF2, BCOR, U2SURP, HP1BP3, TCF25, TFB1M, XRCC6, ARL6IP4, CAT, CSNK2B, LTV1, WARS2, PSMB3, RBM25, CLPX, GPALPP1, DDX23, A2ML1, MRPS12, NUCLEOLIN, CTSD, PRSS3, PTPN14, POLR2H, TMA16, TRMT112, AUH, DGKE, DDX56, CHD4, LRRC47, CCDC138, ATP5MK, RPS5, USP24, ALB, CDC20, TPI1, PTPN13, TRMT6, FAM76A, FAM117B, EXOC4, RBBP6, PHF8, YARS1, POLDIP3, PRPF31, SENP1, SFMBT1, CALML3, PSMC4, BOP1, RPL22L1, AGGF1, CCT3, RPS8, AKAP17A, CSNK1E, SREK1IP1, ERAL1, DHX40, POP1, RPL12, NBR1, EMG1, RNF20, PRPF19, KDM4B, EIF2D, PRPF38B, USP7, TXNRD1, HDGFL2, OTUB2, RBM41, PTMA, NUSAP1, RPL34, IQGAP1, MRPS24, CORO1C, KLF16, SELENOK, FBL, SEC11A, VCP, GNL3, RAD54B, ORC5, TAF2, PPP1CA, NONO, NUMB, LIG3, TAGLN2, ZC3HAV1L, RAD51AP1, DGKZ, XRN1, OGT, SQSTM1, BRD3, MCTS2, PA2G4, GULP1, LYAR, ANXA2, TSR1, IFRD2, CKAP5, UBE2G2, BRK1, RPL3, PSMB2, GAR1, DDX17, GATAD2A, INTS6L, RPL37A, MCM5, METAP1, TLN1, PRDX1, EXOSC9, FUS, ZYG11B, YY1, RPS23, SLC25A10, PHC2, TECR, PFDN2, METTL17, CIRBP, PPIL4, PPP1R10, SEC63, IWS1, EIF3A, CBX4, CDK1, HBS1L, OTUD6B, EDF1, GTPBP1, GTF3C1, ZMAT2, GBF1, CLSPN, CRIPT, SPTBN1, ANAPC7, SMURF1, HSPE1, RBM42, APOOL, MORF4L2, ZBTB10, NIFK, RPL24, SRP54, SNRNP200, UPF2, LARP7, NAA15, HNRNPD, PSMB5, ZNF24, S100A8, SCPEP1, CCDC47, ERCC4, VARS1, RPLP0, TCP1, RPL21, KLF13, EEFSEC, NOSIP, C1orf35, SRP68, MPG, PSMB4, CCT6A, AP3M1, FEN1, UBR4, CSTB, FERMT2, SRP14, DDX21, CDK2, PAPOLA, SMARCC1, PSMA1, CDC40, PRAM1, JPH1, TUBB4B, DKC1, DNAJC8, H1-3, IKBIP, EIF1AX, MCPH1, BABAM2, HUWE1, PCF11, CDK9, POLR1B, FN3KRP, ESF1, POLR1F, ING1, USP47, NET1, GTF2F2, ELOB, CNP, CHAF1B, CKAP2, CCDC59, DDX41, HSPB1, MRPL40, ZC3H8, CWC27, DIDO1, MINDY3, PCBP2, NMT2, CWF19L2, RBPJ, KPLCE, PNISR, SKP1, BRAT1, TCERG1, PLEKHA5, BTF3, ANKZF1, DYNLL1, FANCD2, PSMC3, OTUB1, NSMCE2, CSNK2A1, MRPL45, KIN, MAP7D2, NEDD4L, HNRNPK, SART1, RPS17, CFL1, CFAP97, RPS25, RCC2, TOM1, YBX1, RPL13A, RRP1B, HMGB2, IPO5, WRNIP1, MRPS11, IFT54, POLD2, RTF2, SNRNP70, RPL19, EXD2, PSMA6, HECTD1, SERPINB3, GSPT1, BUD31, RBM26, OTUD7B, CCT2, UVRAG, SEC61B, PAXBP1, ACTB, NHERF2, AGAP3, DDX47, PHF23, HERC2, APIP, GTF2I, UQCRQ, ERCC5, CSNK1A1, NOC2L, SERPINC1, TERF1, DCTPP1, ABCF2, SSB, BAIAP2L1, PLS3, DNAJC3, SNRPA1, UTP25, EPS8, NOPCHAP1, DNAJC25, PHB2, RBMX2, LSG1, GBP4, HRNR, HSD17B12, DNAJA2, KIF13B, HADHA, HSPA9, TF, DYNC2I1, ATP5PO, RPL8, PSMB7, MID1, MFAP1, TSR2, TRMT10C, MRPS31, CFAP251, CSTA, DHX15, DNAJC21, RPL4, ALKBH5, SCAF1, RPL29, SRSF4, SMNDC1, RBBP7, C15orf40, GDI2, SPATA33, G3BP1, RIOK3, DNAJC19, CUTC, GATAD2B, PRPF38A, MYBBP1A, NOP10, REPS1, NXN, PUF60, RBCK1, RNASEL, USP15, PLCB3, PSMB6, KRT84, ELOA, ZNF638, RPL15, SRRM1, WDR82, POLA1, ALDOA, NSRP1, RTCB, SUB1, LUC7L2, DTD1, MCCC1, DENR, KEAP1, RNF2, SMC3, EIF3J, RPS3, NEMF, NSUN4, TRIP12, SGPL1, WDR6, PIP4K2C, RPL17, TMEM160, HMGN1, ZRANB2, HAL, ARHGEF2, MCAT, NIT1, SEPTIN11, VRK2, RASAL2, USP5, CHID1, PPFIBP1, DDX3X, NOP14, HERC4, SHB, ATP5IF1, RPLP1, CTSV, RIOK1, MYL6, RPS19BP1, NOP9, HEXIM1, PRC1, PRRC2C, UBE2L5, NOB1, NHP2, PRPF40A, ATP5F1D, DDX18, ZNF593, USP39, LRRC59, PBXIP1, CPSF6, SNW1, DHRS7B, ZC3H4, BOD1L1, MRPL58, RBM15, CDC123, UCHL1, AZGP1, TPM3, ZIC2, NOAZFP, RPL35, PRORP, WDR77, EEF2, EED, CASP14, DNAJB6, TUBB, MTIF2, DRG1, CENPI, AUP1, CAPRIN1, GTF2H4, RPL7A, AP2A2, RPL28, FASN, PDIA5, HDGF, EIF4A3, AP3D1, UBTF, FLNB, THOC3, RRP15, PRMT1, KRT17, MRPL34, ESS2, UBAP2L, NUDT21, DDX46, LGALS7B, EIF3G, EPB41L3, DSP, OTUD4, PSMD12, SERPINB12, BTF3L4, SMC1A, TCOF1, FNBP4, SELENOH, MAP9, THYN1, ZCCHC17, RBM5, MCTS1, NDUFA9, SHROOM3, ORC2, RBM15B, TUBA4B, MDK, ELAC2, EIF2AK2, CAAP1, CUL2, KRT14, CRKL, VPS72, FIBP

Column: pnas.2524899122.sd02.xlsx-Electroporation_ABP-Metadata_7
Genes (1700): ANKZF1, SLC25A5, GTPBP2, NDUFS3, ZMAT2, FAM133B, TCEAL4, POLD2, FAM193A, CCT4, MRPS24, CROCC, RPL36A, SLC25A3, HBS1L, NEMF, AKAP17A, EEF2, ERICH1, ADD1, PPP1R10, SNRNP40, POLR1A, KRT9, FHL1, BRK1, RPL7A, RAE1, HDGF, BRD4, RACK1, CORO1C, BRAF, PYM1, APTX, HNRNPK, ZNF768, KRT78, SEPTIN6, RNF40, CAT, ALKBH2, DNAJB11, RPP38, RRP12, CDCA5, HNRNPU, CPT1A, TFCP2, AFAP1, SERF1B, NAF1, ZRANB2, UBE2L5, FANCD2, HMGXB4, EXOC7, SGPL1, TUBB, MSH6, OTUD3, DNAJA3, AIMP2, ATP5F1A, ANKIB1, MTRFR, RPL3, PKM, SLC16A1, RBM5, EEF1B2, PIP5K1A, BTAF1, BCOR, NIP7, BZW2, USP1, EIF3A, KRT36, IFT54, VDAC3, S100A11, ANKHD1, PDS5B, GPATCH8, TRMT10C, PAPOLG, LSM14A, ATP5F1B, RPS12, WDR3, EPB41L3, NOP58, RPS3, SLC25A22, NDUFS5, TMBIM6, SRRT, WDR83, KRAS, HNRNPM, POLR1F, ACACA, GGH, MCM2, EEF1E1, TXNRD1, KRT6A, YWHAQ, ARCN1, MRTO4, WDR5, RPS19, KRT10, MELK, RPS13, XRCC5, CWF19L2, DNMT1, PRDX6, PLEKHJ1, TAF2, AURKA, IQGAP2, TLN1, KPRP, DNAJC25, UBE2F, CS, PHF6, TRMT10A, PDS5A, RAD51AP1, ALG8, AP3B1, DTWD2, MESD, GPATCH4, SNRNP48, OTUD7B, ANAPC7, RRP1B, S100A13, RPS20, PSMD1, CYFIP2, PTK2, MRPL1, ORC4, PRIM1, NAA50, PCLAF, MAIP1, BRIX1, PRPS1, RAB11FIP2, MEPCE, DYNLT2B, NGDN, COPB2, PSMB5, PHC2, GADD45GIP1, RYBP, EIF4G1, ADRM1, CBX4, PDIA3, SFPQ, AGK, DDX60, ALDOA, PSMA7, LIN9, PIP4K2A, RPS8, BAZ1A, MRPL48, RFC1, DIDO1, MRPL45, HIRIP3, DDX41, MSN, LENG1, TAOK1, DHX34, SRP72, PPP1CB, BAG6, UBTF, SEC61A1, NOC3L, LY6G6C, POLD3, CAVIN1, SRSF5, RBM39, CDK2AP1, HSPA5, PSMD2, RPS25, METTL15, CEP170, PSMB2, NAA15, NAGK, TADA3, TCEANC2, H4C16, DHX40, TCF25, BCLAF1, DDX49, NAA10, DPM1, SFSWAP, MAP9, UBA6, UBR5, DDX6, GRK6, RPL29, SDE2, TRAM1, RPL38, PRAM1, PHF8, SLC25A12, PSIP1, FIBP, RPL10A, DDX24, ARL1, FAM50B, WBP11, SBNO1, TUBA4B, ITIH3, RFC4, ARHGAP5, RPL27A, NCCRP1, KRT4, NMT1, CPSF1, RPS26, SART1, DDX50, NUCLEOLIN, ALKBH5, UCHL1, GTF2F2, POLR1C, DNAJC3, MRM2, RTF1, PSMB3, SERF2, PUS7L, PTMA, NKTR, RANBP1, RNF14, MCTS1, CDK11A, H1-5, DTX3L, BTF3L4, PARP2, INTS6, TIMM13, DDX17, ZIC2, LAMP2, NIFK, SRRM1, NAA16, SLC25A4, PREB, GTPBP6, EIF3B, KRT19, YY1, TACO1, DHX9, PIP4K2C, APEX1, ATP5MF, BUD31, HMGB3, EFTUD2, RPS16, SETD3, SSR3, ASCC2, SAP30BP, RPL12, NOL12, MTDH, RBM15, KIF2A, MFAP1, CKAP5, C1orf35, PDIA5, ZNF146, GTPBP8, DR1, EXOC3, NHERF2, NOM1, SCAF1, PDK3, GPRASP2, SSR1, DARS1, DDB1, ERCC4, MT-CO2, ESF1, EIF2S1, BUB3, DPF2, HMGB2, NOP14, EIF2D, EIF2AK2, SPART, ASAH1, C8orf33, CPSF6, ERCC3, TOX4, NOP9, CDV3, RPL11, POLR1B, TFB1M, NARS1, DNAJC1, CRAT, TSR3, AGGF1, RABL6, SQLE, TAOK3, EXOSC8, PRPF38B, MYH9, TUFM, RBBP6, LETMD1, RBIS, RNF185, ACAT1, TGS1, PLS3, WDR82, NDUFA9, DSG1, RPN2, SBDS, MMAB, RCC2, DDRGK1, VAPA, YBX1, PIH1D1, PLCB3, GTF3C1, ZNF593, MAGED1, PSME3, TOMM7, LEO1, DNAJC10, RPS5, UTP18, POLR2L, CASP14, MOGS, PRDX1, RPAP2, KRT77, MTIF2, RPS7, SNRPD2, ALYREF, PIN4, DDX23, PALMD, DDX56, DRAP1, ERLIN1, S100A9, CSNK2A2, UTP14A, CKAP2, CDC27, CCNT1, PSMC1, IWS1, RING1, RUVBL1, HOXB6, KIF4A, AIMP1, PNISR, KATNA1, SMARCC1, KDM4B, SEPTIN2, PSMC4, LORICRIN, RACGAP1, NIPSNAP1, TUBB6, HELLS, SARS1, TIMELESS, PRPF31, CCDC59, ZFP64, GTF2I, PCDH7, CCDC28A, HLTF, PPIP5K2, SMU1, CHD1, UCHL3, SENP1, SELENOH, MID1, FLG, EMD, PRDX4, WARS2, SRSF4, MPG, RPS29, WDR77, CTSC, USP22, NOB1, SBSN, RIOX2, UBA1, PTBP1, RPL28, DIMT1, DTD1, GTF2H1, F2, BAIAP2L1, USP39, SNRNP200, NAA40, TMCO1, KPLCE, KLHDC4, KRT1, RRBP1, MCM3, RARS1, NAA35, EIF3D, MICALL1, ZCCHC4, FEN1, ATP5F1C, KRT31, RPL13, CDC123, MSH2, SERPINB5, MTMR11, MICU1, NPM1, PSMA1, TSR1, CUL9, STK25, TIMM23, RAN, PABPC1, SKA3, IRS4, TUT7, RDX, BTBD10, POP4, SEC11A, RAC1, RBMX2, RPL21, SDCBP, HSPD1, DHX16, RPL19, FRG1, RASAL2, PC, DNAJC17, CCDC106, RPS17, GLG1, DBN1, RPLP2, SERPINB3, PRPF3, GRWD1, RPL23, ORC6, SMARCE1, DDX42, DHX29, IARS1, ERI1, KIF2C, VCP, DHX38, PCBP1, EEF1D, PSMD4, REPS1, CMTR1, TGM3, ZBTB10, ARIH1, S100A16, EEF1G, CENPH, TFAM, PRSS3, THRAP3, SDR9C7, RPL35, SRSF10, HUWE1, TFIP11, UBE2G2, NSD3, TCP1, RPL22, PRKRIP1, PPIL4, CHP1, AMMECR1L, SRP9, SSRP1, GCN1, EIF4A1, RRP15, USP9X, MRPL15, BAIAP2, PFDN2, SRPK2, GNL1, HDGFL2, RPL26, RBM8A, IDE, PAXBP1, CTR9, USP7, ERLIN2, PELO, HDAC1, PAF1, GTPBP10, MAZ, CIRBP, RPS9, NHP2, PPP2R1A, SLIT2, NCBP3, METAP1, NKAPD1, HSPA8, RSBN1, BUD13, EIF3G, MAPRE1, MYBBP1A, ERH, EXOSC4, MRPL12, SEC63, LUC7L2, GNL2, METTL13, SLK, SNRPF, TKT, SQSTM1, TSLIG3A, RBM26, RALBP1, SRRM2, CAMSAP1, NRDE2, RPS28, NOP10, PARD3, RPP30, SERPINB12, HNRNPH1, UHRF2, VARS1, KLF16, STX17, GEN1, SYF2, MRPL34, OGFOD3, WAC, YOD1, OBI1, BUD23, SIN3A, PPIB, SEC61G, TJP2, AP3D1, HLA-C, CDK12, EIF4A3, EIF5B, FAM204A, REEP3, KRT16, TUBA1A, NACA, LIMS1, DHCR7, LARP7, MGST3, CSE1L, PLCB4, TMEM165, DENND6A, TM9SF3, PCYT1A, ECM1, PRPF19, KIN, CTSD, ENKD1, SEPTIN8, ZNF24, CTNNB1, PPFIBP1, JPH1, SRP19, UBE2L3, SPTBN1, CAD, COX16, CWC27, ABT1, SMARCC2, STT3B, ZMYM1, CSNK1E, NUMB, MTG2, EXOC1, LIG3, MIMS2, PRDX3, PHB2, TBC1D10A, HMGB1, GLRX3, PPIA, RPL34, DDX46, RPS27A, PTCD3, LUC7L3, GTPBP4, RBM41, LRWD1, PPIH, UBP1, SFXN4, MRPL58, ASPH, EPB41L2, FAM76B, MCAT, ARHGEF2, ZBED5, NUDCD1, KRT2, VAPB, ORC3, MRPL54, HSPA14, PSAP, KIF23, ANLN, ELOB, C1orf174, NKAP, MAGED2, SURF2, RSL1D1, MAP4K3, UTP25, PNO1, SRSF6, RNF20, RNF138, HAL, PUF60, TMEM97, ZNF207, UBR4, RPL17, ZNF148, PARP1, CPSF7, RNF10, WDR48, PBXIP1, CAPNS1, MRFAP1, POF1B, CBX5, RPS4X, WRNIP1, DHX8, CUL2, EED, SEC62, CCT7, GTF2E1, MAP7, NMT2, IMP3, CCDC47, VDAC2, SPRR2G, CAMSAP2, SF3B3, ACTL6A, PNN, PRDX2, CAPZA1, SYT1, PRH2, PLEKHA5, DRG1, PPP1CC, FSAF1, DCD, PRPF6, RPS3A, UPF3B, MAP3K20, EIF2S2, SMG6, ME1, S100A7, MCCC2, CGGBP1, H1-4, IFT20, ERCC2, TOMM20, AP2B1, PHF23, DMAP1, CDSN, GPATCH1, HEATR3, AMFR, FBXO5, YWHAE, SRPRB, SRSF11, MAP1S, RNF5, EPRS1, CAPN1, CUL1, TRAF6, RPP25L, PRRC2C, CWC22, SP3, AP2M1, EIF3E, WDR12, CCT6A, MTERF4, PSMB1, USP16, CSNK2B, COXFA4, PRKDC, TAMM41, DNAJA2, KRT23, KRT14, DSC3, RSRC1, CRKL, TFB2M, ARGLU1, MAP7D3, UBE2D3, FAF2, SKP1, PRMT1, CCDC124, TMTC3, NFXL1, EEF1A1, ELOA, RPS10, FUS, BOP1, TUBB4B, CYC1, CSRP2, MTIF3, LTN1, UQCC5, CBX2, TMPO, CCNT2, TCEA1, LANCL2, RPS15A, BRD2, ACIN1, MDH2, NAA25, IFRD1, SERBP1, PRPF4, SNRPA, LTF, TOP3B, GIGYF2, SPRR1B, CEPT1, RPL8, MATR3, MRPL55, ARHGAP19, SCGB1D2, GDI2, SRP68, RFC2, SND1, TRIR, RPS6, PNKD, SMURF1, RSRC2, NUCKS1, GGCT, USP19, MRPS11, CFAP97, SPIN1, EPB41, PPP1CA, TRMT2B, S100A14, MRPS7, RPL27, CCDC43, HOXA10, LBR, HDAC6, MRPL14, SF3B2, SUB1, SMNDC1, SRSF3, NFX1, RNF115, BRD3, ISOC2, MAGT1, NDUFA8, LEF1, EIF2B4, PSMA5, UQCR10, APOD, POLDIP3, MYL6, SLC25A11, EXOC4, UBAC2, MAGI3, CSTB, RAD54L2, LRRC59, RFC3, HERC2, CACNB2, MECP2, ARG1, LRPAP1, AFDN, LGALS7B, PSMC6, SNU13, RPS27L, NSMCE2, AP3S2, RNF114, PCMT1, TOLLIP, RTRAF, UBE2D2, LYPLA1, COQ8A, ELF2, TECR, KRT80, EIF2B5, RBM27, GATAD2B, COIL, CBS, DNAJC8, CALML5, PARG, MRPS33, CDC5L, H2BC26, FNBP4, POLR1E, OTUB1, S100A8, CALML3, MARK2, DNAJC19, TMEM126A, ENO1, SMN2, SNRNP27, GULP1, RPUSD3, SPAST, USP11, CCAR1, HERC1, SHPRH, POLR1D, KLHDC10, CEP55, HMMR, TRAP1, DEK, WFIKKN2, RNF216, RRP9, SDAD1, KRT13, CEP95, STXBP3, SURF6, ALDH2, GNL3L, GPX4, RPL5, PCNP, BLMH, CMSS1, SLC3A2, ATP1A1, NUMBL, PPFIA1, DHRS7B, CHCHD1, COX6C, RPL4, PRAF2, NUDT21, TPM3, WHR1, AUH, ZNF706, RSU1, SMAD3, SLC25A10, HP1BP3, ASCC3, XPA, LONP1, SLC25A13, MRPS26, ACSL3, PA2G4, USP15, LAMB1, CST6, CBX3, CFL1, ADD3, HSP90AA1, AIDA, IKBIP, POP1, SLC25A1, TUBGCP4, ZC3H15, SP1, MIF, NOPCHAP1, POLR2E, TGM1, IPO4, RBM42, ELOVL5, PHGDH, GSPT2, PSMB6, SREK1, CASD1, KIF22, CAPZB, RBPJ, SDF2L1, GM2A, TBC1D10B, RAB15, SNW1, ZC3H11A, PES1, IQGAP1, FARSA, DNAJC7, CDK11B, MARCKSL1, PSMA6, QARS1, SNRPD1, SACK1D, LLGL1, POLR1G, PPAN, GAR1, CNP, ALB, CDC73, HSPB1, ANKRD17, SMAD5, LTV1, RBM33, BCL7A, EIF1AX, TMEM33, BCAS2, JMJD6, SNRPE, MRPL46, SNRPD3, ZNF638, RAB11FIP1, DDX3X, AHSG, SEPTIN3, DNAJC21, RPL37A, FIP1L1, FLG2, GPATCH2, TRIQK, MEAF6, HSP90AB1, RCN2, PPIL2, UBE2M, SF3B4, YARS1, TP53, NOLC1, RPL32, FBXO45, USP47, EMC1, CISD2, RBBP7, USP46, SARNP, MTA2, OXA1L, FASN, ASCC1, PLCB1, RBX1, METAP2, LETM1, VPS72, MDK, RNF220, PSMD3, HEXIM1, S100A10, AP3S1, CSTA, HSPA9, RPS2, EBNA1BP2, FBL, PSMB7, PDIA4, GTF2E2, CDK9, NOP2, CHERP, UGT8, ABCF2, GAPDH, ATXN2L, CDC42, EIF3I, CENPK, MRRF, SLC1A5, RBM25, RNF25, ADD2, RPL10, NDUFA13, EXO1, RPN1, NUFIP2, PPIG, ECT2, MRPS22, GPALPP1, FKBP3, SUPV3L1, UFL1, CKS1B, POLR2H, PRP4K, RBM15B, PRC1, SHARPIN, H1-3, DHX15, MACROH2A1, KPNA1, CTPS1, STAU1, RRP1, HBA2, CHID1, U2AF2, SPRYD3, NTHL1, PPP2R2A, TUBG1, LARS1, ATP5PO, KTN1, PSMC3, PNP, API5, SMC2, PSMD12, NOL7, VRK2, UBOX5, MRPL32, DARS2, BRD9, HMGA2, DNAJB6, FARSB, UQCRQ, HMGN1, PAM16, ELL, PKN2, RNPS1, DNAJB12, USP5, SLU7, FAR1, CCDC50, NET1, PCF11, IPO5, RPLP0, ATP1B3, UQCRH, MACROD1, NEDD4L, PSMC2, ZYG11B, LDHA, UIMC1, BZW1, KRT5, TXLNG, HDLBP, SCAF8, TPI1, NOP53, PSMA2, SF3B6, CLPX, NOP16, NOP56, DDX54, DYNC2I1, AGAP3, NOC2L, PQBP1, EEFSEC, MAP4, PIP, NAT10, CDC20, TIPE1, GTF3C3, HRNR, SNRPA1, USP6NL, THOC3, PPIL1, IPO7, DDX47, HACD3, CTNNBL1, C1QBP, RPAP3, PSMA3, TAOK2, SENP2, MBD3, LRRC47, RAI14, GRB10, HSPE1, AIFM1, RAD54B, PSMD11, UBE2O, WDR36, PRMT5, DLG3, PGAM5, ALOX12B, DYNC2I2, SLC25A17, MANF, PWP1, AHNAK, KRR1, RPL18A, SMARCD1, HDGFL3, HMGA1, NSUN5, CDC7, EMG1, GBA1, BARD1, EXD2, KPNA3, CDC6, HARS1, VDAC1, DYNLL1, CPA4, CCDC174, SREK1IP1, RALA, CCT5, PDAP1, MKI67, PKP1, SRSF7, CUTC, EZR, KRT7, MYO9B, SCNM1, KIF3A, MAPRE2, MCCC1, PCCB, KARS1, FAM50A, SP2, EIF2A, EML4, RTF2, XRCC6, USP3, RPL22L1, PFN2, NOSIP, TRIP4, AUP1, MAP4K4, NOAZFP, ASPRV1, MORF4L1, PUS1, KRT6B, GTF2H5, MTRES1, LSG1, MICU2, CDIPT, LYAR, AURKB, AZGP1, SMARCB1, CLP1, PARK7, ARIH2, GSDMA, DPY30, RNF126, DUSP11, HADHB, MTG1, MRPS23, MED1, IQSEC1, DDX39B, DDX21, FAU, HNRNPD, CRIPT, NOC4L, GTF2B, ZC3H8, CSNK1A1, RWDD4, TPT1, GNL3, ANXA2, FAM76A, RPL15, ARF4, SHOC2, SFMBT1, IQCB1, XIAP, SEPTIN7, TGM5, TSR2, DSP, PXK, NUSAP1, SERPINC1, ATP5IF1, LSM12, PSMD8, TBL2, USP48, JUP, MRPS34, FANCI, PCGF1, ABCE1, KLK10, PTRH2, PIP4K2B, RNF2, PRPF8, TRMT112, MRPS27, XRN1, DAP3, KLC1, TUBA4A, EXOC2, MICAL3, MORC3, DDX1, PSMD14, IFRD2, RPS11, RIOK2, KCTD12, KNOP1, EPS8, PINX1, TIMM50, MAP7D2, RPL31, SRP14, SUPT16H, FABP5, GPATCH11, TIMM8A, CLPB, GUF1, PTRH1, TIMM44, IK, TTC14, MRGBP, CHAF1B, RBM17, CYCS, RIOK1, SSB, PPIL3, RIOK3, KPNA2, TRIP12, MCM5, TSPYL1, XRCC1, CPNE3, RPL13A, GKAP1, SCAF4, CWC25, NEDD8, TTK, HOXB9, RPS19BP1, EIF5A, TXN, CDK5RAP3, DDX11, EIF3J, NIPSNAP2, NBR1, CCT3, SCAF11, GGNBP2, SPCS3, RNF31, RPS24, DENR, PDK2, MSL3, RPS27, ADNP, ESS2, USP4, TNPO1, ING1, ORC2, SEPTIN9, BYSL, RPL18, OSBPL8, MYO1B, ACTB, RPL24, AP3M1, PSMD6, GPR50, PCBP2, MYCBP2, ALKBH4, C15orf40, CAAP1, PDIA6, EN2, MLLT1, KEAP1, CDK1, TARS1, CCDC138, NKRF, PRPF38A, MLLT3, CCDC134, SRGAP2, ATP2A2, NF2, C9orf85, AP2S1, GTPBP1, THOC2, MAP1B, SAP30, U2SURP, LCN1, EIF2S3, RPL6, ENY2, SMC1A, EPB41L5, CACYBP, CHD4, EIF1, ATAD3A, ERAL1, RO60, XPO1, CDK2, NOA1, KPNB1, U2AF1, LYZ, SF3B1, CENPI, MRPS31, RPS18, GTF2F1, TXLNA, LUZP1, ZNF598, RBFA, EIF5, DNAJC2, PSMC5, CENPU, CCNL1, DDX18, LARP1, GZMK, PLBD1, UBE3A, SRPK1, CSNK2A1, TDG, MCTS2, DGKE, H2AC21, RBCK1, KRT17, NONO, AP2A1, KRT84, BOLA2B, RPL7, TOP1, KRT6C, GSN, DHX37, RPS14, TUBA1C, YME1L1, MRPS12, USP24, SNIP1, ABCF1, UHRF1, TRPT1, ACACB, AHCY, MAK, JAK1, ELOF1, RP9, DHCR24, NEDD4, NELFE, GTF2H4, PSMD13, EWSR1, SSR4, KRIT1, VWA5B1, SGF29, DSC1, NTPCR, UQCC2, TAF7, REEP4, SKIC8, EIF6, MALSU1, MRPL40, ZCCHC17, MUCL1, ATP5MK, MORF4L2, AFF4, RPL35A, RBM34, WBP4, CSNK1G3, HSD17B12, PPP6R3, PTDSS1, MTREX, RFC5, PHF3, RNF26, PRPF40A, RBBP4, POLD1, RPLP1, ELOC, RPL36, XPNPEP3, ZBTB14, EXOSC9, ZC3H13, SEC61B, GLRX, SMC4, DNTTIP2, UBE2S, STEEP1, TIMM8B, SERPINA12, DDOST, CCT8, TCOF1, GATAD2A, TMA16, RRP7A, POMGNT2, CTTN, HECTD1, PDK1, WDR55, DKC1, RPL30, HSD17B11, TRIM25, RPL14, DNAJA1, RCC1, TENT4B, FRA10AC1, CFAP20, ERCC5, SMARCA4, RNASEL, RSBN1L, SON, SMARCA5, DNAJC9, AFG3L2, METTL25, EXOSC10, EDF1, TOMM34, NSUN4, MTA1, ZC3H4, PSMA4, AMZ2, UPF2, CTNND1, C11orf98, ISOC1, MTPAP, PPM1G, SNRNP70, CKAP4, LAMP1, BMS1, RPL23A, GBF1, CLSPN, SRPRA, TCERG1, BTF3, PTPN13, PRORP, SRP54, ORC5, DDX5, MRPL41, CHD8, H1-10, HADHA, SEPTIN11, CFAP206, RPS23, CCDC12, PABPC4, TPX2, RUVBL2, GEMIN5, NSRP1, FAM32A, NSUN2, PSMB4, VRK1, SLC25A6, PCCA, UBE3C, ARL6IP4, DCAF13, APOOL, PBDC1

Column: pnas.2524899122.sd02.xlsx-Electroporation_ABP_Filtered-Filtered_E3_hits; pnas.2524899122.sd02.xlsx-Electroporation_ABP_Filtered-Unnamed_4
Genes (30): ARIH1, UBR4, NFX1, AMFR, RNF5, SMURF1, RNF25, RNF126, RING1, RNF10, NEDD4, RNF20, ZNF598, HECW2, MID1, RNF31, RNF216, RNF40, RNF220, RBCK1, RNF114, SHPRH, PRPF19, RNF185, ARIH2, RNF2, RNF14, LTN1, RBX1, CUL9

Column: pnas.2524899122.sd02.xlsx-Electroporation_ABP_Filtered-Unnamed_8
Genes (41): RNF216, HECW2, RBCK1, HLTF, HERC2, NOSIP, SMURF1, HERC3, PRPF19, CUL9, TRIP12, ZNF598, RAD18, RNF20, ITCH, RNF40, RNF31, NEDD4, AMFR, PPIL2, ARIH2, UBE3C, UHRF1, RBBP6, RNF138, HECTD1, HUWE1, HERC4, RNF14, AFF4, UBR5, RNF2, UBR4, SHPRH, NFX1, LTN1, MID1, NEDD4L, ARIH1, UBE3A, MPG
